Paper: PMC8368772
Gene lists read by software from the paper's tables and supplementary files (Rummagene). Names were converted to human gene symbols, whatever the organism studied; row order is not kept.

Column: mmc3.xlsx-Sheet1-Ferrotosis-related_genes
Caption: the TCGA-ccRCC dataset was estimated based on the mRNA expression profiles of 57 FRGs (**Table S2**)  Table S2. A list of 57 ferroptosis-related genes
Genes (57): PTGS2 CISD1 SQLE ATP5MC3 CD44 FANCD2 SLC1A5 SAT1 GCLM ALOX15 GSS TFRC NFS1 PGD RPL8 DPP4 AKR1C1 ALOX5 NQO1 NFE2L2 CBS ABCC1 GPX4 NOX1 LPCAT3 KEAP1 FADS2 HMOX1 ACSF2 FTH1 AIFM2 CHAC1 MT1G HSPB1 STEAP3 ACSL3 G6PD CRYAB ZEB1 AKR1C3 CS SLC7A11 ACSL4 HSBP1 PEBP1 PHKG2 TP53 GLS2 ACO1 AKR1C2 GCLC GOT1 HMGCR IREB2 FDFT1 ALOX12 EMC2
